Source: Rummagene, which extracts columns of genes from supplementary tables. Genes are given as human symbols even where the study used another organism, and not in the table's order.

Genes (916): ABCB5, ABCC2, ABCC3, ABCD3, ABCE1, ABHD12, ACACA, ACADS, ACADSB, ACAT1, ACE, ACLY, ACSF2, ACSL1, ACSL4, ACTB, ACTBL2, ACTC1, ACTG1, ACTN1, ACTN4, ACTR2, ACTR3, ADAR, AGK, AGPS, AHNAK, AIFM1, AK4, AKAP8L, ALB, ALDH18A1, ALDH1A1, ALDH2, ALDH3A2, ALDH3B1, ALDH4A1, ALYREF, AMOT, ANP32B, ANP32E, ANXA2, AP2B1, APCS, APOOL, ARCN1, ARF3, ARF4, ARF6, ARG2, ARGLU1, ARHGEF2, ARL1, ARL6IP5, ARL8B, ARPC1B, ARPC2, ARPC5, ARPC5L, ATAD3A, ATL2, ATL3, ATP1A1, ATP1B1, ATP2A2, ATP2B4, ATP5F1A, ATP5F1C, ATP5F1D, ATP5MF, ATP5MK, ATP5PD, ATP5PO, ATP6V1A, ATXN2L, B2M, B4GALT3, BAIAP2, BANF1, BCAP31, BCKDHA, BCKDHB, BCL2L13, BDH1, BGN, BICC1, BTBD9, C1QB, C1QBP, C3, CADPS, CALD1, CALU, CANX, CAPN6, CAPRIN1, CAPZA1, CAPZA2, CAPZB, CCAR2, CCDC85A, CCT2, CCT3, CCT6A, CCT8, CDC5L, CDH6, CDIPT, CDK1, CDK5RAP3, CENPV, CEP95, CFL1, CGNL1, CIRBP, CKAP4, CLDN1, CLPX, CLTC, CLU, CNDP2, CNN2, CNN3, COL12A1, COL5A1, COL8A1, COLGALT1, COMT, COPA, COPB2, CORO1C, COX4I1, COX5A, COX6C, COXFA4, CP, CPSF2, CPSF6, CPSF7, CPT1A, CRIP2, CRTC2, CRYAB, CSPP1, CSRP1, CTBP1, CTNNA1, CTNNB1, CTNND1, CTSB, CTTN, CYB5B, CYB5R3, CYBC1, CYC1, CYP51A1, DAD1, DAP3, DARS1, DAZAP1, DBN1, DBT, DCAF1, DCAF7, DCX, DDOST, DDX1, DDX17, DDX19A, DDX21, DDX3X, DDX5, DHCR24, DHCR7, DHRS1, DHRS7, DHRS7B, DHRS9, DHX15, DHX30, DHX9, DKC1, DLAT, DNAJA1, DNAJA2, DNAJA3, DNAJB11, DNAJC13, DNAJC2, DOCK4, DOCK7, DPM1, DSG1, DSP, DST, DYNC1H1, DYNLL1, DYRK1A, EBP, ECHS1, ECI1, EDC4, EEF1A2, EEF1B2, EEF1D, EEF1G, EEF2, EFTUD2, EHHADH, EIF3G, EIF4A1, ELAVL1, ELMO2, EMC2, EMD, ENO1, EPHX1, EPRS1, ERAL1, ERGIC1, ERH, ERLIN2, ESYT1, ETFA, ETFB, ETFDH, EWSR1, EXD2, FADS1, FADS2, FAF2, FAM120A, FAM120C, FAR1, FARP1, FASN, FASTKD2, FAU, FDFT1, FHL2, FIP1L1, FLII, FLNA, FLNB, FMR1, FN1, FNDC3B, FUBP1, FUS, FXR1, G3BP1, GADD45GIP1, GALK1, GALNT2, GAPDH, GART, GEMIN5, GIGYF2, GLS, GLUD1, GNAI2, GNB1, GNL3, GNL3L, GOLGA3, GOLT1B, GPD2, GPNMB, GRN, GSDMA, GSTZ1, H1-0, H1-10, H1-2, H1-3, H3C10, HACD2, HACD3, HACL2, HADHA, HADHB, HBB, HDAC6, HELZ, HMGCL, HNRNPA1, HNRNPA2B1, HNRNPA3, HNRNPAB, HNRNPC, HNRNPD, HNRNPDL, HNRNPF, HNRNPH1, HNRNPH2, HNRNPH3, HNRNPK, HNRNPL, HNRNPLL, HNRNPM, HNRNPR, HNRNPU, HNRNPUL1, HNRNPUL2, HOGA1, HSD17B10, HSD17B12, HSD17B4, HSD17B7, HSDL2, HSP90AB1, HSP90B1, HSPA5, HSPA6, HSPA8, HSPA9, HSPB1, HSPD1, HYOU1, IARS2, IDH1, IDH2, IDH3A, IDH3B, IDH3G, IDI1, IGBP1, IGF2BP2, IGF2BP3, IK, ILF2, ILF3, IMMT, IPO5, IQGAP1, IRAK1BP1, ITGA3, ITGAV, ITGB1, JMJD1C, KARS1, KCNG4, KCTD10, KCTD13, KDELR1, KHDRBS1, KIAA0586, KIDINS220, KIF5C, KLF9, KPNA1, KPNA2, KPNB1, KRAS, KRT17, KRT18, KRT19, KRT7, KRT71, KRT8, KRTCAP2, KTN1, LAD1, LAMB1, LARP1, LARP4, LASP1, LBR, LCP1, LDHB, LDHD, LETM1, LGALS1, LGALS3, LGALS3BP, LGALS9, LGMN, LIMA1, LIMCH1, LIMD1, LMBRD1, LMNA, LMO7, LONP2, LOX, LOXL1, LOXL2, LPCAT1, LPCAT3, LPP, LRCH1, LRCH3, LRIG2, LRPPRC, LRRC4B, LRRC59, LRRFIP1, LRRFIP2, LSS, LUC7L2, LYAR, LZTS2, MAGT1, MAP1B, MAP3K3, MAP4, MATR3, MCM7, MCU, MFAP1, MGST1, MGST3, MICOS13, MICU2, MMUT, MOV10, MRPL1, MRPL11, MRPL12, MRPL13, MRPL14, MRPL15, MRPL16, MRPL17, MRPL18, MRPL19, MRPL2, MRPL20, MRPL22, MRPL23, MRPL24, MRPL27, MRPL3, MRPL30, MRPL37, MRPL38, MRPL39, MRPL4, MRPL40, MRPL41, MRPL42, MRPL43, MRPL44, MRPL45, MRPL46, MRPL47, MRPL48, MRPL49, MRPL50, MRPL52, MRPL54, MRPL55, MRPL57, MRPL58, MRPL9, MRPS10, MRPS11, MRPS14, MRPS15, MRPS18B, MRPS2, MRPS21, MRPS22, MRPS23, MRPS25, MRPS26, MRPS27, MRPS28, MRPS30, MRPS31, MRPS34, MRPS35, MRPS5, MRPS6, MRPS7, MRPS9, MSI2, MT-CO1, MT-CO2, MTCH2, MTCL3, MTDH, MTERF3, MTHFD1L, MTRES1, MVP, MX2, MYADM, MYBBP1A, MYEF2, MYH11, MYH14, MYH9, MYL12A, MYL6, MYL9, MYO1B, MYO1C, MYO1D, MYO5A, MYO5B, MYO5C, MYO6, MYOF, NAT10, NCBP1, NCLN, NCOR2, NDUFA10, NDUFA13, NDUFA5, NDUFA9, NDUFB10, NDUFS1, NDUFS3, NDUFS8, NGRN, NHP2, NID2, NLRC3, NONO, NOP56, NPM1, NPNT, NSDHL, NSUN2, NUCLEOLIN, NUDT21, NUFIP2, NUMA1, OCIAD2, OR51A7, OTX1, P4HA1, P4HB, PABPC1, PABPC4, PABPN1, PAIP1, PAPSS1, PBXIP1, PCBP1, PCBP2, PCK2, PCYOX1, PDCD6, PDGFD, PDHA1, PDHB, PDK3, PDLIM5, PDLIM7, PEG10, PGAM5, PGRMC1, PHB1, PHB2, PHGDH, PHLDB2, PIK3AP1, PKM, PKP2, PKP3, PKP4, PLEC, PLP2, POLR2A, POLR2I, POR, PPA2, PPIA, PPIB, PPP1CB, PPP1R10, PPP1R12A, PPP2CB, PPP2R2A, PRDX1, PRKG2, PRMT1, PRMT3, PRP4K, PRPF19, PRPF38A, PRPF40A, PRPF6, PRPF8, PRRC2B, PRSS16, PRXL2A, PSMC6, PSME1, PTBP1, PTBP3, PTCD1, PTCD3, PTRH2, PXN, PYCR1, PYCR2, QKI, RAB10, RAB11A, RAB11FIP5, RAB14, RAB18, RAB1A, RAB1B, RAB21, RAB2A, RAB31, RAB5A, RAB5B, RAB5C, RAB6A, RAB7A, RAB8A, RACK1, RAI14, RALA, RAN, RANBP2, RAP1A, RARS1, RARS2, RBM10, RBM14, RBM25, RBM27, RBM3, RBM39, RBM4, RBM47, RBM4B, RBM5, RBM7, RBMS1, RBMX, RBPMS, RCBTB1, RCN1, RCN2, REEP5, REST, RET, RHOA, RHOG, RNH1, RPA1, RPA2, RPA3, RPL10, RPL10A, RPL11, RPL12, RPL14, RPL15, RPL17, RPL18, RPL21, RPL22, RPL23, RPL23A, RPL24, RPL26, RPL27, RPL28, RPL3, RPL30, RPL31, RPL32, RPL37A, RPL38, RPL4, RPL6, RPL7, RPL8, RPL9, RPLP0, RPN1, RPN2, RPS10, RPS11, RPS12, RPS13, RPS14, RPS15, RPS15A, RPS16, RPS17, RPS18, RPS19, RPS2, RPS20, RPS23, RPS24, RPS25, RPS27A, RPS27L, RPS28, RPS3, RPS3A, RPS4X, RPS5, RPS6, RPS7, RPS8, RPS9, RPSA, RPUSD4, RRAS, RRAS2, RRBP1, RSL1D1, RTCA, RTCB, RTN3, RTN4, RTRAF, RUVBL1, RUVBL2, S100A10, SAMHD1, SAP30BP, SCD, SDF2, SDF2L1, SDF4, SDHA, SDHB, SEC11A, SEC13, SEC16A, SEC22B, SEC61A1, SEC63, SEPTIN10, SEPTIN11, SEPTIN2, SEPTIN6, SEPTIN7, SEPTIN8, SEPTIN9, SERBP1, SERPINH1, SET, SF1, SF3B1, SF3B2, SF3B3, SF3B4, SFPQ, SFXN1, SFXN2, SFXN3, SFXN4, SH3BGRL2, SH3GL1, SIRT3, SLC25A1, SLC25A10, SLC25A11, SLC25A12, SLC25A13, SLC25A17, SLC25A22, SLC25A24, SLC25A3, SLC25A4, SLC25A5, SLC25A6, SLC37A4, SLC3A2, SLC75A1, SLIRP, SLK, SNAP23, SNRNP200, SNRPC, SNRPD1, SNRPD2, SNRPD3, SNRPG, SNW1, SNX9, SORBS2, SPARC, SPCS3, SPECC1, SPTAN1, SPTBN1, SPTLC1, SPTLC2, SQLE, SRP68, SRPK1, SRPRB, SRRM1, SRRM2, SRRT, SRSF1, SRSF3, SRSF5, SRSF6, SSB, SSBP1, SSR1, SSR3, SSR4, STAU1, STOML2, STRAP, STT3A, STT3B, SUCLG1, SUPT5H, SURF4, SYNCRIP, TAF15, TAGLN2, TAP1, TAPBP, TARDBP, TATDN2, TBC1D31, TBCD, TBL2, TCP1, TECR, TFRC, TGFB1I1, THRAP3, TIAL1, TIMM23B, TIMM50, TJP1, TJP2, TLN1, TLR10, TM9SF3, TMED10, TMED2, TMED9, TMEM109, TMEM165, TMEM43, TMOD3, TMX3, TNFAIP1, TOPBP1, TPM1, TPM3, TPM4, TRA2B, TRAP1, TRIM21, TRIM23, TRIM28, TRIM8, TRUB2, TSLIG3A, TTR, TUBA1A, TUBA1B, TUBA4A, TUBB, TUBB2B, TUBB3, TUBB4A, TUBB4B, TUBB6, TUFM, TXN, TXNRD1, U2AF2, U2SURP, UBAP2, UBAP2L, UGDH, UGT1A6, UPF1, UQCRC2, USP34, UTRN, VAPA, VAPB, VDAC1, VDAC2, VDAC3, VGF, VIL1, VILL, VIM, VWA8, WBP4, WDR5, WDR77, WDR82, XPO5, XRN2, YARS2, YBX1, YBX3, YIF1B, YIPF5, YLPM1, YTHDF3, YWHAE, YWHAQ, YWHAZ, YY1, ZC3H4, ZCCHC8, ZFR, ZNF326, ZNF609
Column: ppat.1014599.s007.xlsx-Protein-Gene

Genes (6): ATF3, SP1, SREBF1, SREBF2, USF1, USF2
Column: ppat.1014599.s009.xlsx-Sheet1-Gene

Paper: PMC13577570
